Paper: PMC8843241
Gene lists read by software from the paper's tables and supplementary files (Rummagene). Names were converted to human gene symbols, whatever the organism studied; row order is not kept.

Column: v1.xml-Table_1-Gene
Genes (13): SPG21, DDHD1, SPG11, ERLIN2, FA2H, CYP7B1, GBA2, B4GALNT1, SPG7, DDHD2, TECPR2, CYP2U1, MTRFR
